Paper: PMC11885830
Gene lists read by software from the paper's tables and supplementary files (Rummagene). Names were converted to human gene symbols, whatever the organism studied; row order is not kept.

Column: 41467_2025_57430_MOESM4_ESM.xlsx-Suppl_Data_1-Supplementary_Data_1_Details_about_RPPA500_protein_markers
Genes (244): MECOM, GATA3, DYRK1B, CDC6, CSK, IRS1, LCN2, MAPK7, VASP, SGK3, MMP14, CD274, SMAD4, BRAF, IDO1, KEAP1, NOTCH3, LYN, HNRNPK, SERPINE1, PAX8, STAT3, ATRX, GCLC, NR2F2, RRM2, VHL, CHEK2, CD38, GSK3B, PAK1, MTOR, IRF1, RAF1, MACC1, ACSS1, RICTOR, MKNK1, EEF2K, SOX17, ATM, MSI2, GRB2, EIF2AK3, TRIM24, RAB25, CDKN2A, PECAM1, PTK2, SMAD3, SDHA, CD74, CDC25C, PLK1, YAP1, ITGB1, SOD2, DIRAS3, GGPS1, PHGDH, DVL3, WIPI1, IRS2, ARHGAP45, AR, MIF, BRD4, ARID1A, CGAS, CRABP1, GLI3, TP53, YBX1, XRCC1, MSH6, SRC, IFI27, PARP1, PARK7, CRABP2, RAD23A, PDCD4, BAK1, EIF4G1, INPP4B, CDC42, AKT1, SYK, EEF2, BIRC3, MLKL, TNFRSF4, GAPDH, PREX1, GAB2, PYGM, UVRAG, HSPA9, WEE1, AKT1S1, TWIST1, EIF4E, PTEN, TFAM, EGFR, MCL1, CD4, IRF3, XRCC5, FOXO3, MT-CO2, ATR, CHD1L, NQO1, PTPN11, PAICS, SCD, MT-CO1, NOTCH1, TNFRSF12A, KAT2A, ERCC4, DNMT1, ATG3, ERBB2, IL6, ATG5, TIGAR, PGM1, CD5, RBM15, RAD51, DDB1, LDHA, MYT1, BRCA2, CENPA, RB1, BAX, PKM, PARG, CD2, FASN, BBC3, UQCRC2, MAPK9, CD276, ATG7, DUSP4, PMS2, XPA, NRAS, MSH2, UBQLN4, ARAF, RBBP8, SGK1, GLI1, ITGA2, CHEK1, ATG4B, ETS1, G6PD, DDR1, PIP4K2B, AKT2, LAD1, TRAP1, EPPK1, CD44, COX4I1, SOD1, PDCD1, DUSP6, SOX2, ADAR, BCL2, VAV1, TFRC, RPS6KA1, DPP4, VTCN1, HES1, PTPN12, MAPK1, MMP2, SLFN11, PDK1, TUFM, ACVRL1, EPHA2, PHLPP1, WIPI2, PIP4K2A, ERCC5, COG3, SLC1A5, PTPRC, XIAP, LCK, PRDX1, CDT1, DIABLO, GRB7, RAD50, SMAD1, RPA2, BCL2L11, PAX6, MRAP, TRIP13, CA9, IGFBP3, PCNA, CIITA, PEA15, ERBB3, BABAM1, UBAC1, GCLM, HUWE1, JAK2, ACSL1, HSPD1, SFRP1, GYS1, IGFBP2, ASNS, MITF, NF2, L1CAM, FOSL1, FANCD2, AXL, MAP2K1, MAP2K2, MLH1, CD68, PDHA1, SNAI1, TRIM25, BRCA1, CDK9, FOXM1

Column: 41467_2025_57430_MOESM4_ESM.xlsx-Suppl_Data_1-Unnamed_1
Genes (366): NOTCH1, SYP, TNFRSF4, JAG1, ACSL1, DYRK1B, TP53BP1, L1CAM, IGFBP3, DIABLO, CIITA, PCNA, GRB7, MAPK7, CHEK2, FOSL1, PTCH1, MIF, RRM2, GATA3, FANCD2, TRAP1, SGK3, SGK1, BRAF, TUBA1B, VAV1, YWHAE, ANXA7, PXN, STAT3, MAP2K1, PTPN11, TRIM24, AR, MFN1, ASNS, ERRFI1, XPA, CCND1, CSK, YAP1, BCL2, GZMB, CDT1, CHEK1, BIRC3, TRIM28, VTCN1, FLCN, AURKB, BBC3, CCND3, CDKN1A, BAX, CD38, TUBA4A, CTNNA1, ITGA2, MSH2, RPTOR, EPPK1, PDPK1, MACC1, AURKA, GLI3, CTNNB1, YWHAZ, DAPK1, ERBB2, MLH1, RAD17, BCL2L11, SMAD4, CGAS, SFRP1, ANXA1, GRB2, ACSS2, CRABP2, DNM1L, MECOM, ERCC5, TRIM25, BECN1, MAPK14, KEAP1, PHLPP1, SNAI1, NRG1, BABAM1, PRKAA2, RAF1, SMAD1, ETS1, POLG, CA9, SCD, MDM2, COX4I1, MFN2, LRP6, GJA1, CENPA, AXL, HSPA5, PYGM, PTEN, TGM2, PKMYT1, H3C1, H2BC3, MLANA, POU5F1, NR3C1, XRCC1, PMS2, PIK3R1, DDB1, PRDX1, IRF1, PIK3CA, AKT1, PDCD1, MKNK1, IDO1, ESR1, DNMT1, VCL, YBX1, PRKCA, TNFRSF12A, HLA-DRA, CDH3, GCLM, UVRAG, VASP, SDHB, LYN, ATG5, EEF2K, SRC, YWHAB, AMBRA1, XIAP, WIPI2, IGF1R, MS4A1, CD2, RICTOR, CD5, GSK3B, WIPI1, GGPS1, WEE1, PHGDH, HLA-DQA1, HSPD1, MMP14, FN1, LCK, CD44, CD4, SIRPA, XRCC5, HUWE1, BIRC2, CD68, CDKN2A, LAD1, TUFM, KAT2A, CRABP1, ULK1, KIT, CLDN7, MAPK1, PRKCD, SOX2, TSC2, PGM1, UBAC1, CDH2, BAP1, PLCG1, MUC1, ATG7, ABL1, RPS6, LCN2, IL6, SERPINE1, PEA15, CCNE1, ITGB1, RBM15, PLK1, ARHGAP45, TIGAR, RPS6KB1, FRS2, ATM, G6PD, EIF4G1, PDHA1, GAB2, PIP4K2A, DPP4, ARAF, RAD50, SDHA, MYH9, PDCD4, GYS1, EGFR, BCL2L1, EIF2AK3, FOXM1, RPS6KA1, RELA, GCLC, SQSTM1, NF2, CASP7, CHD1L, DUSP6, PPIF, SLC16A3, CD274, LDHA, HES1, TRIP13, UQCRC2, ENO1, MAPK9, SOD2, PARP1, RASD2, NOTCH3, PTPN12, INPP4B, MAP2K2, ATG3, COG3, DUSP4, TWIST1, PTPRC, SMAD3, TFAM, ADAR, NR2F2, PKM, MCL1, ACVRL1, PRKAA1, HSPA9, PAX8, RPA2, CD74, ESRRA, BRD4, EPHA2, NQO1, MT-CO1, PARK7, NRAS, PTGS2, MITF, TFRC, PAX6, PARG, CASP3, SLC1A5, MLKL, SYK, GLI1, SLFN11, EEF2, ATG4B, NDRG1, PRKAR1A, SOX17, IGFBP2, MSH6, ATR, MMP2, CCNB1, ATP5F1A, IRS1, AKT2, RAD51, MET, PTK2, PREX1, ATRX, PAICS, BAK1, ARID1A, ERCC4, CD276, PAK1, CREB1, ERBB3, SHC1, MDK, INSR, BRCA1, DIRAS3, HK1, CDC25C, MTOR, JUN, CDKN1B, JAK2, PIP4K2B, AKT1S1, MRAP, HSPB1, IRS2, SOD1, EIF4EBP1, MYC, HIF1A, UBQLN4, MDM4, RBBP8, CDK9, HNRNPK, RAD23A, RAB25, CANX, STAT5A, MSI2, IRF3, RB1, LIG4, CDC6, TP53, PECAM1, FASN, HK2, FOXO3, ACTB, BRCA2, VHL, CASP8, FGF2, CDK1, ACACA, PRKCB, GLUD1, CDH1, STMN1, CAV1, PDK1, EIF4E, DVL3, CCNE2, GAPDH, GLS, ENO2, H3-4, MAPK8, STAT1, DDR1, H2AC13
